Source: Rummagene, which extracts columns of genes from supplementary tables. Genes are given as human symbols even where the study used another organism, and not in the table's order.

Genes (228): ABHD2, ACACB, ACE, ACKR3, ACTA2, ADIPOR1, AKT1, AKT3, ALCAM, ALDH1A3, ALDH2, ALOX15, ALOX15B, ALOX5, AMACR, AMD1, ANPEP, ANXA2, APEX1, APLP2, APOE, APRT, ASB5, BCL2L14, BEX4, BLVRA, BMP2, BMPR1A, BTG2, C1QTNF6, CALM1, CAMKK2, CAPZB, CAV1, CAV2, CCL2, CCL5, CCND1, CCND2, CD14, CD24, CD86, CDC14A, CDC42EP3, CDH1, CDKN1A, CGA, CHGA, CLASP2, CLU, CNR1, CNTNAP2, COL1A1, COL4A1, COMT, COX5A, CSF2, CTSB, CXCL8, CXCR4, CYP19A1, CYP7B1, CYSLTR1, CYSLTR2, DAPK1, DHPS, DIABLO, DLL1, DPYSL2, DPYSL3, DVL2, EFNA3, EMP1, ERBB2, ERBB4, ERCC1, ERG, ESR2, EZH2, F3, F5, FAM171B, FASN, FFAR2, FGF17, FOLH1, FRZB, GAB1, GADD45A, GADD45B, GARNL3, GDF15, GHR, GHRL, GPR12, GPX4, GREB1, GREM1, GSTP1, GUCY1A1, GYG1, HDAC1, HDAC9, HGF, HHIP, HLA-F, HOXB5, HPGD, HSP90AA1, ID4, IER3, IGF1, IGFBP3, IKBKG, IL10RA, IL1B, IL6, IMPA1, INHBA, INPP1, INPP5D, INSIG2, ISL1, ITGB3, ITPR1, JAG1, KHDRBS3, KLF6, KLK2, KLK4, LDHB, LEPR, LIPH, LOX, LTA4H, MAF, MAOB, MAPK8, MGP, MMP1, MMP12, MSMB, MSR1, MUTYH, MXI1, MYB, MYC, MYLK, MYOCD, NAT1, NCDN, NETO2, NFATC4, NFKB1, NFKBIA, NFKBIB, NKX3-1, NLRP1, NME1, NOS2, NPAT, OAZ2, PAOX, PDGFD, PIK3CA, PLA2G2A, PLA2G2D, PLA2G7, PLAU, PLAUR, PLD2, PLN, PON1, PPARD, PRAME, PRRT2, PSCA, PTGER2, PTGER3, PTGER4, PTGES, PTGIR, PTGR1, PTGR2, PTGS2, RB1, REPS2, RET, RNASEL, SALL4, SATB1, SEC14L2, SERPINB5, SFRP4, SGMS1, SMAD4, SMAD7, SMO, SMOX, SOCS2, SPARC, SPHK1, SREBF1, SSBP1, ST14, ST6GAL1, STS, TBXAS1, TCF21, TGFB1, TLR3, TMTC1, TNFRSF10B, TNFRSF13B, TNFSF11, TUSC3, TYMS, UBE2L6, VBP1, VCP, VDR, VLDLR, WFDC1, WIF1, WNT11, WNT2, XRCC4, ZNF10
Column: 12957_2024_3459_MOESM1_ESM.xls-Sheet_2-SYMBOL

Paper: PMC11225268
